Paper: PMC13812245
Gene lists read by software from the paper's tables and supplementary files (Rummagene). Names were converted to human gene symbols, whatever the organism studied; row order is not kept.

Column: 13402_2026_1289_MOESM12_ESM.pdf-6-HOXD13
Genes (14): IFNB1, IFNG, IL10, IL4I1, PAFAH1B2, PIGR, PIK3CB, PRF1, PTPN18, RAB21, SOCS2, TGFB1, TNF, TREML2
